Source: Rummagene, which extracts columns of genes from supplementary tables. Genes are given as human symbols even where the study used another organism, and not in the table's order.

Genes (5): CD274 CD63 CD81 CD9 GAPDH
Column: 41467_2022_31713_MOESM4_ESM.xlsx-WB_Fig3d-Unnamed_0; 41467_2022_31713_MOESM4_ESM.xlsx-WB_Fig_3e-Unnamed_0; 41467_2022_31713_MOESM4_ESM.xlsx-WB_S_Fig_6a-Unnamed_0; 41467_2022_31713_MOESM4_ESM.xlsx-WB_S_Fig_6b-Unnamed_0

Paper: PMC9283393
